Paper: PMC3291838
Gene lists read by software from the paper's tables and supplementary files (Rummagene). Names were converted to human gene symbols, whatever the organism studied; row order is not kept.

Column: 228_2010_Article_950.nxml--Gene
Caption: EDTA blood samples by standard procedures. DNA samples were analysed for SNPs (see Table **2**)  Allele frequencies of the investigated SNPs in the study cohortVKORC1ACYP2C9TExon 7CCYP4F2CALUGEPHX1F7GGCXPROC
Genes (9): CYP2C9 VKORC1 TBXT PROC F7 GGCX EPHX1 CALU CYP4F2
